Source: Rummagene, which extracts columns of genes from supplementary tables. Genes are given as human symbols even where the study used another organism, and not in the table's order.

Genes (7): MSH6, MUC2, MUC6, MUC5AC, MUC1, MLH1, MSH2
Column: 428_2016_Article_1970.nxml--Antibody
Caption: For immunohistichemical staining, 4 μm TMA sections were treated with **1**  Antibodies used for immunohistochemical stainingMUC1MUC2MUC5ACMUC6MLH1MSH2MSH6

Paper: PMC5007278
